Paper: PMC11663791
Gene lists read by software from the paper's tables and supplementary files (Rummagene). Names were converted to human gene symbols, whatever the organism studied; row order is not kept.

Column: main.nxml-Table_1-Gene
Genes (7): BRCA2, DDB2, ALKBH2, GTF2H1, BLM, APEX1, RAD51B
